Gene lists read by software from the paper's tables and supplementary files (Rummagene). Names were converted to human gene symbols, whatever the organism studied; row order is not kept.

Genes (41): ADGRA2, ALK, APC, BLM, BRCA1, BRCA2, CEBPA, CHD1L, CTNNB1, EPHB1, ERBB4, ERCC4, FLT4, GNAS, ID1, IGF1R, IGF2R, IL7R, KDM5A, KMT2A, MAFA, MAP3K1, MAP3K12, MAP3K5, MAP3K9, MED13, MYO5B, NGFR, NOTCH1, PARP10, PIK3R2, PRKCI, PTCH2, PTEN, ROBO1, ROS1, SETD2, SRSF2, STAT3, TP53, TP73
Column: DataSheet2.xlsx-Sheet1-Gene_refGene
Caption: Click here for additional data file

Genes (7): EGFR, IDH1, MAP3K1, PIK3R2, PTEN, STAT3, TP53
Column: fcell-10-1022191.nxml--Unnamed_0
Caption: BTZ and TMZ treatment, we characterized the genetic background of P3 and T98G cells, **Table 1**  Genetic background of GBM cell linesTP53PTENPIK3R2BRAF V600EIDH1EGFRMAP3K1STAT3

Paper: PMC9814514
